Paper: PMC11298541
Gene lists read by software from the paper's tables and supplementary files (Rummagene). Names were converted to human gene symbols, whatever the organism studied; row order is not kept.

Column: 41467_2024_50881_MOESM1_ESM.pdf-13-IQSEC1_GEP100
Genes (31): AGAP1 ARFGEF1 ASAP2 AGFG1 ASAP1 SMAP2 ASAP3 ACAP3 ARFGAP3 ARFGAP2 GIT2 ARFGAP1 AGAP4 AGAP2 PRB2 ARAP3 ARAP1 AGFG2 ACAP1 ACAP2 AGAP3 GIT1 IQSEC3 ARAP2 ADAP2 GBF1 SMAP1 ADAP1 ARFGEF2 PDCD6IP IQSEC2
